Paper: PMC8391953
Source: Rummagene, which extracts columns of genes from supplementary tables. Genes are given as human symbols even where the study used another organism, and not in the table's order.

Column: cells-10-01870.nxml--Marker
Caption: detected for multiple markers previously associated with tumor progression and adhesion of the cells (**Table 2**)  Differences in expression of surface markers in RH30 PAX7− and PAX7+ clones. The results are shown as the percentage of cells labeled with a Lyoplate Screening Panel (flow cytometry)CD15CD43CD49aCD49bCD49cCD54CD97CD102CD140bCD166CD220CD221
Genes (8): ALCAM, FUT4, ICAM1, ICAM2, IGF1R, INSR, ITGA1, SPN
